Paper: PMC12592103
Gene lists read by software from the paper's tables and supplementary files (Rummagene). Names were converted to human gene symbols, whatever the organism studied; row order is not kept.

Column: EVA-18-e70177-s001.docx-1-Gene_symbol
Genes (110): AADAT ABCA5 ACAD11 ACBD5 ADGRB1 AGRN AHCTF1 ALPL ASB2 B3GALT2 BRSK1 C2orf81 CAPZB CASP2 CCP110 CCSAP CD207 CD63 CDAN1 CERT1 CHKB CLEC4A CNTN3 COL11A1 CPSF1 CSTF3 DAG1 DCTN1 DNAH17 DNAH6 DNMT3A DPH6 DTX3 EIF3M ELP6 ENDOD1 ENPP2 ENPP3 FAP FAT1 FBXO9 FER1L6 FGR GAA GLIPR2 GNPAT GPSM2 GRB2 GTF2H1 HEMK2 IDE IPO9 JHY KCNN4 KLHL12 LONP2 LOXL4 MAGEL2 MAMDC2 MARS2 MCM6 MYO1E NEK10 NLRP3 NOBOX NOTCH1 NOTCH3 NOVA1 NOVA2 NSMCE3 NUP205 ODC1 OSBPL1A PARP14 PARP9 POFUT1 PPP1R9A PTCD3 PTPRO RCOR1 RNF123 RPS13 RPS3A RUVBL2 SAC3D1 SEMA4G SLC26A5 SLC2A1 SLC2A9 SLC5A8 SLU7 SNAPC4 SPAG16 SRRM2 STUM TAF1 TDRD7 TFAP2A TMBIM6 TNXB UBQLN1 UQCRFS1 USH2A VPS13C WIPI2 WNT4 ZCCHC7 ZDHHC16 ZDHHC8 ZMPSTE24
